Paper: PMC6354354
Gene lists read by software from the paper's tables and supplementary files (Rummagene). Names were converted to human gene symbols, whatever the organism studied; row order is not kept.

Column: 13073_2019_613_MOESM2_ESM.xlsx-Table_S5_-_Fine-mapping-Unnamed_5
Caption: eQTL based on a reference population (such as the Framingham Heart Study (n = 5**2**)  Table S1. Tissues used for tissue-specific Mendelian randomization. Table S2. Details on the GWAS datasets used. Table S3. Explanation of the 15 possible scenarios summarizing how variants how can be shared amongst three traits. Table S4. Tissues used for moloc analysis. Table S5. Results of fine-mapping analysis using FINEMAP. Table S6. Tissue-specific Mendelian randomization results for the apoliporotein A1-associated region on chromosone 11 (rs2727784). Table S7. Tissue-specific Mendelian randomization results for the apolipoprotein B-associated region on chromosone 1 (rs646776). Table S8. Tissue-specific Mendelian randomization results for the apolipoprotein B-associated region on chromosone 19 (rs10419998). Table S9. Tissue-specific Mendelian randomization results for the body mass index-associated region on chromosone 2 (rs11693654). Table S10. Tissue-specific Mendelian randomization results for the cholesterol-associated region on chromosone 1 (rs646776). Table S11. Tissue-specific Mendelian randomization results for the cholesterol-associated region on chromosone 11 (rs174538). Table S12. Tissue-specific Mendelian randomization results for the interleukin-6-associated region on chromosone 1 (rs12129500). Table S13. Tissue-specific Mendelian randomization results for the interleukin-6-associated region on chromosone 9 (rs600038). Table S14. Tissue-specific Mendelian randomization results for the low-density lipoprotein-associated region on chromosone 1 (rs646776). Table S15. Tissue-specific Mendelian randomization results for the triglyceride-associated region on chromosone 8 (rs80026582). Table S16. Tissue-specific Mendelian randomization results for the very low-density lipoprotein-associated region on chromosone 8 (rs80026582). Table S17. moloc results for the apolipoprotein B-associated region on chromosone 1. Table S18. moloc results for the cholesterol-associated region on chromosone 1. Table S19. moloc results for the body mass index-associated region on chromosone 2. Table S20. moloc results for the cholesterol-associated region on chromosone 11. Table S21. moloc results for the low-density lipoprotein-associated region on chromosone 1. Table S22. Top findings from applying our pipeline genome-wide for seven cardiovascular traits from GWAS consortia across nine different tissue types. (XLSX 136 kb)
Genes (15): ABO ADCY3 APOA1 CELSR2 CENPO FADS1 FADS2 GATAD2A IL6R LPL MAU2 PSRC1 SORT1 TM6SF2 TMEM258

Column: 13073_2019_613_MOESM2_ESM.xlsx-Table_S22_Genome-Wide_analysis-Unnamed_3
Genes (61): ADCY3 AFF3 ANKS1A ATP8B3 ATRAID C1QTNF4 CELSR2 CILP2 CLEC18A CRIPT CTSW DHRS11 DPYSL4 EDEM3 ERI1 EVI5 FADS2 FDFT1 GCNT4 GGNBP2 GRK4 GSAP HAPLN4 HSD17B12 INO80E INVS KAT8 LMOD1 M6PR MCM6 MKRN2 MUSTN1 MYO19 NADK NEIL2 PABPC4 POLK POM121C POMC PRMT6 PRMT7 PSRC1 RBM6 RNF123 SERPINC1 SHTN1 SKOR1 SLC5A11 SNX19 SNX32 SORT1 STX1B SULT1A2 SUOX TCF7L2 TMEM258 TNFRSF14 TRMT61A TUFM UBA7 VIRMA
